Paper: PMC8428225
Gene lists read by software from the paper's tables and supplementary files (Rummagene). Names were converted to human gene symbols, whatever the organism studied; row order is not kept.

Column: cancers-13-04249.nxml--Enzymes
Caption: EZH1, which is homologous to EZH2, with IC50 of 19.10 nM (22-fold over EZH2) (**Table 3**)  Selectivity analysis of SHR2554 in a panel of methyltransferasesSHR2554Histone methyltransferasesDOT1LEHMT1G9aMLLMLL2MLL3MLL4NSD3/WHSC1L1SET1B complexSETDB1SMYD2SUV39H2SETD2SETD7SETD8PRDM9PRMT1PRMT3PRMT4PRMT5DNA methyltransferasesDNMT3aDNMT3b
Genes (15): CARM1, DOT1L, EHMT1, KMT2A, KMT2C, KMT5A, PRDM9, PRMT1, PRMT3, PRMT5, SETD2, SETD7, SETDB1, SMYD2, SUV39H2
